Paper: PMC4912626 (part 4 of 5)
Source: Rummagene, which extracts columns of genes from supplementary tables. Genes are given as human symbols even where the study used another organism, and not in the table's order.

Column: ncomms11903-s6.xlsx-Figure_S4-Unnamed_4
Caption: Supplementary Data 1List of all genesets used in this study to perform computational analyses
Genes (868): FARSB, YKT6, ARL6IP4, CCDC14, TXNDC12, SRA1, CCAR1, H2AZ1, AP3B2, ATP5MK, ABCG2, H2AC11, H2AC7, MRPS12, TMEFF1, CCDC43, SMAD3, TERF1, RGL2, PANK2, TSLIG1, MRPL50, TIMM17A, PPAT, PRR14, PLA2G10, BSCL2, ERP29, E2F3, PTCD3, ARMC10, RPL36AL, SRSF2, DOCK1, NID2, RUVBL2, POLD2, PDXP, SNRPE, EXOSC6, SNAP23, BLOC1S4, AHCY, NCAPD2, CD24, FIGNL1, COMMD3, EBPL, COX18, KEAP1, LRRC8D, NME1, MAPK14, TUBA1A, SUMO2, GNPTG, FDPS, PSORS1C2, SSBP4, E2F5, ACTL6A, CFL1, RAD51, NUDC, PRMT1, XPO6, CKB, DCAKD, ZSCAN10, NDUFB4, ZFX, NUSAP1, EIF4G2, LSM5, CERS2, RAB27A, PPP1R8, SF3B5, PNKD, MTHFD1, DBI, HSPD1, ATPSCKMT, PIGL, DTYMK, ATP5F1C, SNRPD3, EXTL3, TSPAN13, PGAM5, KIFC2, CDCA2, PIK3CB, UCK2, DPPA5, STX16, MRPL2, PSME2, SOX2, WDR77, MLF2, CMTM4, KLF2, CKS2, SAAL1, DNAJC8, MELK, UXS1, ARL8B, APEH, NTAN1, CORO1C, ULK3, EPHB4, ATP5F1E, E2F1, ERGIC1, MTA3, CDK16, CNPY1, IFITM3, TRIM28, CLPP, ZNF750, TXN, ATXN10, ATP5MF, SRSF4, CTF1, KIF23, H4C1, CLTA, APRT, C12orf57, ID3, AURKAIP1, UBL4A, COX5B, MED21, TCOF1, CCNA2, ETFA, BOLA2, KIF18A, TCEAL9, QTRT1, TMEM123, NUDT5, GART, DUSP7, YWHAH, MTMR4, CDCA3, ALG6, TONSL, AURKA, CHTF18, KRCC1, UHRF2, MARCKSL1, CCNE1, ARPC2, PLK1, CDCA5, MMP15, KPNA3, TAF10, CHMP4B, POMGNT1, PPA1, KCTD3, MRPL15, BARD1, PPP2CA, DSG2, COX6A1, GLOD4, ANKRD49, LHX1, CCT3, ATP5PD, NANOG, NOP56, PIGQ, POLR2E, BIRC5, SMARCAD1, SNX3, CERS5, BEX1, UBLCP1, SPP1, NSMCE4A, H2AX, RNF10, MRPS28, CCS, DPPA2, SYCE2, PKM, POLR1D, PARP12, BTF3, SMNDC1, PARP2, COX6B1, KCTD5, GBX2, BOLA3, DGCR8, STRAP, RHOT1, IRF2BP1, TRA2A, SPAG7, MRPS35, NDUFC1, RNASEH2C, CKMT2, PMM1, NHSL1, MSH6, PHB2, FAT1, MRPS2, CCDC86, HMGB1, FNBP1, ARL6IP1, TIMELESS, MKI67, ANKRD13A, CHMP5, TPI1, CALM2, RPA3, PRICKLE3, TRAPPC1, SLC25A4, KIF20A, B3GNT2, SNURF, DDX21, KCNK5, NEDD8, ENOPH1, JPT1, MRPS24, USP7, EMC4, NME2, IFITM2, HINT1, EIF4E2, SIVA1, DUSP1, RPS6KL1, EIF4E, NUDCD1, KLF8, SEC22B, NT5DC2, PNPT1, KLF5, DPH1, TET1, VKORC1, ANP32A, HNRNPLL, ACVR2B, HIRIP3, CGGBP1, KTI12, BAHCC1, PPP2CB, MKRN1, TM7SF3, SRSF10, GJB3, CEP78, MRPL40, DYNLL1, OTOP1, EIF3L, ACY1, SOX13, SNU13, GALNT11, MRPL17, SNRPD2, MACROH2A1, GALK1, TBCB, SET, ALKBH1, TRIM27, ZXDB, GNA14, UBR7, CAPN1, TIMM23, POLR2L, EXOSC4, PIGH, SPRED2, PTBP1, ATPAF2, TOMM7, RPS27A, COLGALT1, MRPL34, HMGN1, CDYL, MIA2, USP1, RPS6KA1, CDX2, RRS1, PTTG1IP, MMD, ATF4, ADPGK, LYPLA1, SHMT1, PSMA7, PRDX2, GNL3, TP53, CHCHD4, MRTO4, MYL6, H2BC12, PRIM1, INSM1, RRN3, LRRC59, DNA2, C1QBP, RANGAP1, TNFRSF21, SLC7A6, DENND1C, NDUFS3, UBE2C, ACAT2, TUBGCP2, SOD2, TMEM160, EXOSC5, MRPL33, CDT1, CD276, LENG8, UBL5, SLC68A1, CLIC4, UBR1, NRM, LMNB2, CLINT1, TFB1M, ATP6V1G1, KIT, TDRD12, E2F2, SS18, PSPC1, PSMG1, SPC24, SLC25A3, H1-1, NASP, UNG, PPP1R14B, METTL9, CLDN7, UTP11, LRP11, RNASEK, H2BC9, RPS29, SF3A1, ZNRD2, MRPL12, SLC25A13, HAX1, HNRNPA0, LSM14A, TK1, UBQLN4, NAA16, PRDM14, SSU72, MTCH1, DKC1, NPM3, MREG, FBXO22, H3C4, TJP2, ATOX1, NHERF1, SEC61B, FLVCR1, ATP5PF, CHEK1, MYB, CCDC90B, GFUS, E2F4, SSR4, PSMC3IP, CYC1, PDGFA, NRIP1, SNRPD1, COPS7A, TFRC, TUBA1C, CHFR, TAF1D, SKIL, NCAPH2, KIF22, TRMT10C, PRR13, ATP5ME, DPY30, VDAC1, SMC4, IDE, SEC13, ANKLE1, DPP7, LAGE3, MBD3, TIPIN, TBC1D13, TMEM97, CHAF1B, PUM2, EIF3A, TRUB1, U2AF1, H3C6, ZNHIT3, GLUD1, UQCR11, TLE4, ANP32B, HELZ, HNRNPD, ALG3, HNRNPH1, BANF1, FEN1, RCL1, NDUFA5, HMGN5, TRB, SSNA1, MAK16, DBF4, IFITM1, CDC45, SLC35A4, CSNK1G2, RNF213, L1TD1, BAG3, EMB, PHF5A, RPP25, SINHCAF, MRPL38, GTPBP3, MRPS34, PLP2, SGO2, UBA2, CDC123, FBXO5, GDE1, YRDC, LAS1L, INCENP, SUPV3L1, RPS4Y2, LGALS1, ISL2, EMC6, PAFAH1B3, SKP2, RFX2, NUDT19, TOP2A, SPNS1, CEP152, RPL13A, ZBTB1, RPS27L, TYMS, NOP10, FNTB, MCTS1, KANK3, SDHD, GRHPR, TBX4, PGK1, PECAM1, NDUFV2, ORC5, VBP1, UTP15, DDX17, GKAP1, PNRC2, RANGRF, CENATAC, DUSP6, SNRPG, SLC7A9, SLC25A39, PLCG2, H2BC11, GAPDH, PPP1CC, GSTM3, RNF31, TSEN34, ZFAND1, ANP32E, FZD10, SETD6, TRIM25, ELF2, RNASEH2B, EBP, NDUFA12, RPS20, LEFTY2, ALDOA, GTSE1, B4GALT1, TAGAP, MKX, KNTC1, KARS1, ARHGAP21, ZFP64, H2BC14, SERBP1, ETV5, CDC73, DDX19A, SPC25, FLNB, TRUB2, HIKESHI, COX6C, TMEM143, FOXH1, COX7A1, LIMS1, MAP2K1, SMYD2, CENPA, RRM1, SYT5, CISD1, PSAT1, PELO, AGPS, RDX, PRMT3, RAB9A, SART3, RPS18, SUZ12, CACYBP, NDUFB7, GPN1, DDX39A, LRPAP1, TBCA, YBX3, GLDC, PNO1, ATP5F1A, PDLIM1, H2BC15, COX5A, CAMK2N2, GRWD1, TRAPPC2L, CHCHD1, RANBP1, IDH2, DUT, PRC1, HELLS, SMN1, TXNDC17, BAX, GSPT1, STK38, CMTM6, PSMB3, EXOSC7, WDR82, GDF3, SNX5, HMGB2, EZH2, VEGFB, JAGN1, GALT, EIF4G1, DUSP12, PDCD5, NUCKS1, TFDP1, PLCD1, GTF3C6, TCEAL8, DNAJC15, CHCHD10, PFN1, FBXL14, RAB8A, OXNAD1, HPRT1, PAICS, MYCN, GNPNAT1, PFDN4, ZNRF2, NAA10, NANS, DARS1, CDIPT, TPX2, LHFPL2, H2AC15, PYCR2, MCM6, H3C1, ATP5PB, FGFR2, NADK, SMU1, NDUFB5, RFC2, ETFB, ATP8A1, PFDN2, STMN1, SLBP, COA3, CTNNA1, TXNRD1, GLRX2, PMF1, CHMP6, H2AC20, SRSF3, MTAP, BEX3, RHEBL1, CIB1, GPX1, MCM4, SPRY2, POMP, PPP1CA, MCM2, UBXN2B, LAMTOR2, COX17, CXCR4, EGLN3, RBMX, H2AJ, RCC1, ST6GALNAC2, RHOB, TADA2A, TAF4, CLPTM1L, PRDM1, PRPF38B, MRPS16, COPS8, PTPRE, LSM3, RGS16, CENPP, NUP43, TPD52, PLA2G12A, FZD7, FBXO6, TRAF4, GLS2, ABHD11, CDC6, AP4S1, PPIA, FURIN, CSRNP1, NXT1, LSM4, DPM3, PSME1, PITRM1, COXFA4, TOPBP1, ZIC3, TSR1, CRIPTO, ARID1B, ELAVL2, JADE1, SRM, PTPN6, SOCS2, HINT2, TCL1A, NDUFS6, TRIM59, SSR2, H2AC12, DIS3, HIC2, EPCAM, POLA2, RBM47, TRMT6, ATP1B3, STOML2, USP10, ELP2, EIF4EBP1, POLD1, WEE1, OVOL2, MRPL18, H2AC21, SGO1, ESRRB, MYBL2, SOCS6, MIF, PLEKHG3, UCHL5, PSMC4, RABGGTB, TRAK1, PIM3, CEBPZ, PHF19, LEMD2, AURKB, RPA1, PA2G4, MCM7, SYT9, SOHLH2, HNRNPC, CTNNAL1, LBR, HEY1, JTB, TUBA1B, PCBP1, RPL39, SNRNP70, PRMT6, IPO7, HNRNPAB, PCNA, UQCRC2, SH3BGRL3, EXOSC2, JAK3, GMNN, PML, NUP85, KCNK1, PGP, NMT1, UNK, TMEM14C, ULK1, ALAD, ODC1, H2BC21, ECHDC2, RALB, SRP68, SLC35E1, PDHA1, SNTB2, CHAF1A, S100A13, PMS1, MED30, GFER, SLC25A5, DEGS1, IFT52, FRAT2, PECR, NFKBIZ, ANKRD10, KIF11, ATMIN, NDFIP1, ATP5F1B, GINS1, EIF4H, ALG13, PLEKHA2, EEF1AKMT1, UTP6, NMRAL1, RPF1, CENPI, ARNT, GLRX5, GLRX, KLHL26, MRPL54, GSTP1, PDK4, KIF2C, NOMO1, CCNB1, DEK, MANF, CDCA7, VDAC2, TRH, DUSP4, IGFBPL1, TES, ORC6, HSPA14, PCNP, SGPP1, COX7A2, MCM10, KIF15, H2AC13, FKBP8, RRM2, MCM5, GPX4, SEC61G, SNRPB, PPID, COPS5, B3GALT6, ALDH16A1, NDUFB8, SLC71A1, GAR1

Column: ncomms11903-s6.xlsx-Figure_S4-Unnamed_5
Caption: Supplementary Data 1List of all genesets used in this study to perform computational analyses
Genes (639): PPP2CA, ALG6, H2AC12, ARL8B, SNX3, AATF, HSPD1, IFITM1, PGK1, PANK2, SETD6, ELAVL2, MRPL15, GNPAT, STK38, BCKDHB, TMEFF1, NDUFA12, HNRNPAB, UTP11, USP7, UBE2G1, EPCAM, MCM2, POMP, MRPL50, PLEKHG3, DCAKD, COLGALT1, MYBL2, ATMIN, LMNB2, LBR, ARPC2, COX18, ZNRD2, TPX2, MCM6, DNAJC8, PDZD8, CHAF1B, EIF4G1, ALKBH1, DROSHA, IDH2, IDI1, ELP2, RPL14, TRIM37, TFRC, LAGE3, DYM, NCAPH2, LEMD2, ETFRF1, SLC7A6, MRPS24, FRAT2, MYCN, FZD7, TXNL1, NARS1, SOCS2, SERBP1, LAMTOR2, ARL6IP4, EIF2S2, MCPH1, FAM171A1, AHCY, PPA1, H2AC13, DAZL, ARL6IP1, FBXO28, TMEM209, TMEM185B, IGF2BP3, GSPT1, ENOPH1, CLPP, COXFA4, MRPL17, PLK4, H2AC21, HESX1, NOTCH3, POLI, STRAP, ANTKMT, MAK16, GNPDA1, SNX10, ESPL1, SF3A1, LSM14A, H1-1, CHEK1, FKBP8, TMEM183A, RAD51, ACADSB, ATF4, CLPTM1L, XRCC4, PRR13, TRIM28, ATG12, ATP5PF, TRUB1, NSMCE4A, BNC1, MCM10, EMB, RPL13A, RASSF5, NDUFA5, INSM1, GAPDH, DDX17, IAH1, PML, UCHL5, RRM2, SLC35D3, PHB2, RNF14, DGCR8, CHAF1A, TLE4, SNRPG, TET1, RRS1, MTHFD1, PRIM1, PAFAH1B3, TNNT1, ATP5F1A, SOHLH2, CERS5, LIPH, GNG13, TMEM123, RBM47, POLD2, SPC25, MELK, GLRX, UQCR11, ANP32E, ETNK1, DTYMK, NAA16, RAB9A, PDXP, NDUFC1, STOML2, CTNNA1, PDCD10, KPNA4, HNRNPH1, ANKLE1, CHMP5, NOP10, XPOT, LSM6, RCL1, TMED10, HECTD1, PGP, E2F5, SUCLA2, CCDC90B, SMN1, MRPS34, DDX21, PIGH, SRSF3, SNRPB, MSH6, KEAP1, RPS27L, FBXO6, ACY1, YAF2, LRPAP1, MUSTN1, ATP5F1E, NOLC1, TRUB2, LRP11, DBI, H2AX, PRMT6, DPP7, FBXO22, H2AC11, NUP160, UBR7, ALG13, DMRT1, CACYBP, RDX, SOX2, MAPK13, H3C6, RARS2, LAS1L, NDUFV2, DYNLL1, FZD10, LEFTY2, ANAPC5, COMMD3, ZIC3, CKS1B, PMM1, RNF115, TXNRD1, CLIC4, OVOL2, PECR, ARPP19, EXOSC4, PECAM1, RPL39, ETV5, TRIM25, ETFA, NUCKS1, CYC1, GJB3, KCNK5, UBR1, NUDT16L1, NID2, BTF3, WBP11, FXYD6, SNX5, SIGLEC5, UQCRC2, KNDC1, YWHAH, UBQLN4, PGAM5, API5, TRB, NODAL, PWP1, LIMA1, XPO6, CEBPZ, TUBGCP2, EIF4G2, RNF145, SNURF, PA2G4, PYCR2, GLRX2, TAF10, LSM3, PCNA, SLC35A4, NUP58, PPIF, SGPP1, GRWD1, SLC25A3, EIF4E, DEGS1, EIF3A, MRTO4, COIL, SFRP2, TRMT10C, RAD23B, RANGRF, NHSL1, CCL25, SYCE2, SNX7, PIK3CB, SUZ12, DTWD2, METTL8, LMO1, POLR1C, CCT6A, ALG3, ELP1, CKB, NME2, SKIL, ATP5PB, HINT2, ATOX1, RFC1, PRMT1, SETD7, SLC2A1, E2F1, UBL4A, TMEM143, ANP32B, IFITM3, RANBP1, NUP85, PPP4R3A, VDAC1, EBPL, UTP6, PGPEP1, SOS1, DUSP4, TXNDC12, GSTM3, RPP25, CCS, KANK3, CCNB1, DBF4, COPS7A, SMAD3, MTF2, ORC5, INCENP, MCM5, ERGIC1, COX5A, PMF1, CD276, MGST2, UBE2I, TBCA, AURKB, COX7A2, RPA3, GPX4, RBMX, YBX3, NOL8, ALDH6A1, SDHD, KPNA2, PDK1, B4GALT1, SSU72, HNRNPA0, POLR1D, MCM4, MTAP, PLEKHA2, DIDO1, PTGES3, CRYZL1, TXNDC17, CPEB1, IRF1, RPS24, COPS5, PRDX2, CWF19L2, BAHCC1, IPO7, UBFD1, PRDM1, DKC1, DPPA3, CHCHD10, C1QBP, YWHAQ, FEN1, CDC73, UBE2C, DPPA2, SUCLG2, SNRPD1, TCL1A, GINS1, L1TD1, MTA3, DUSP6, ARHGEF3, CHCHD1, PHF6, SP5, SINHCAF, TAF1D, RHOT1, CENPA, CDCA5, STK17B, RPL22, STX16, RRAGA, UGCG, EXOSC7, DEK, SCAMP1, GMNN, GANAB, NPM3, HIKESHI, EIF2A, ACSL3, CEP78, MRPS35, SUPV3L1, PDLIM1, COPS8, ANP32A, CHTF18, GPBP1, NUP43, PNPO, NUDT5, CDCA2, PNPLA6, BCLAF1, CGGBP1, DDX39A, IRF2BP1, GDF3, MED21, PIGQ, STX12, FIGNL1, SLC35E1, USP1, SRSF4, TSR1, TUBA1B, NANOG, PCNP, CDC27, ATP5MK, CENPP, UCK2, HELLS, F8A1, PLK1, HSPA14, SNAP23, RGS16, PUS3, CDC45, H2AC20, EMC6, SRM, NUSAP1, SMC4, SIX4, TMEM65, NFKBIZ, RBM27, DPPA5, PCBP1, IDE, BAG3, SMC1B, DNA2, TSPAN13, FARSB, TXN, ADPGK, CCT3, MRPL38, PEX11B, CISD1, THUMPD1, PSME1, NDUFS3, TOP2A, PSMC6, GBX2, PSMC4, MKI67, UBLCP1, CDH1, CTF1, EXOSC5, HADH, PSMA7, STMN1, H2AC7, PIGL, ZNF750, DDIT4, ATPSCKMT, CCAR1, SMARCAD1, BLOC1S4, HMGB2, LMAN1, PSPC1, POLR3H, PGD, SIRT4, AP3B2, BRIP1, CLINT1, LHX1, EPHB4, EFTUD2, ELL2, GFUS, COA3, UBE2L3, UBXN2B, PRC1, NASP, ATP5ME, BANF1, WEE1, GAR1, GPX1, BIRC5, ANKRD49, SSR4, ODC1, NUCLEOLIN, ATP5F1C, SET, BAX, CORO1C, KCNK1, SLC1A4, RNF10, KLF8, TTC28, PPP1CC, NDFIP1, ESRRB, ETFB, KIF2C, GNPNAT1, PARP12, TOPBP1, KNTC1, VKORC1, TPD52, TRA2A, SPRED2, PTBP2, KIF11, PITRM1, ATP5PD, RASGRP1, PRPF8, ZSWIM1, PIP4K2A, PRR14, NUDCD1, METTL9, KRCC1, HNRNPD, EVI5, HNRNPC, PDHA1, WDR82, TADA2A, ECT2, FLNB, LRRC8D, SH3BGRL3, CHCHD4, WDR77, EZH2, GFER, SRA1, SLC31A1, EXTL3, SGO2, SYT9, H2AC15, DHX33, RPS20, ZFAND1, DARS1, PITX2, KIT, MRPS2, VPS35, AURKAIP1, CDC42EP4, JAGN1, TCEA3, ARID1B, KCTD3, KIF15, MEX3C, SLBP, BMPR1A, SLC71A1, MIF, OTX2, SMNDC1, USP10, PSKH1, TGIF1, UBE2D1, GLUD1, ALDOA, PTCD3, CTHRC1, CCNA2, B3GALT6, SNRPD3, TRIM59, DIS3, SF3B5, ATIC, KTN1, ARMC10, KPNA3, ATXN10, MMD, PFN1, ISL2, PNKD, LYPLA1, MOGS, LEFTY1, GCLM, ATP5F1B, ETV1, POLR2L, OXNAD1, SEC61B, FGFR2, SGK1, DUT, DLAT, CAPN1, ATP1B3, MKX, NME1, JTB

Column: ncomms11903-s6.xlsx-Figure_S4-Unnamed_6
Caption: Supplementary Data 1List of all genesets used in this study to perform computational analyses
Genes (897): PPP1R9A, CACNA1H, DGKA, HAP1, PFN4, RRAGD, SERINC1, HADHB, INPP5A, CEP85, TDRD9, SIRPA, SLC44A1, FCHO1, IL13RA1, ALS2, ME2, FABP9, SUN2, LMTK1, CST9, TSPYL1, RRAS, ECE1, PPM1D, BLOC1S5, CTXN1, EXOC6, BIN1, MFAP4, USP44, GSTM5, THTPA, NAPB, PTPRS, FOXJ2, PHF13, GDF10, TSPOAP1, MAGED1, DGKD, SCHIP1, MYLK, TTYH3, CCDC120, CTNS, FRG1, ASZ1, MTMR14, MAP2K7, NFAT5, CHST1, JAK1, ING2, TEX101, CORO1A, TSN, TBC1D1, SLC34A2, PDE4D, ZFP36, B4GALT3, COL6A1, AFP, SETX, RNF6, SEC14L1, ATP6V1D, RGL1, ACOT11, EXTL2, PRSS35, TMEM87A, PDZRN3, TLE3, TTYH2, MMP2, AMOTL1, ZXDC, TRIM36, HECTD2, ANGEL2, RPH3A, FBXL20, DLGAP4, CNGA3, DRC3, NR1D2, TRAF3, DYNC1LI2, SUDS3, SCG5, FYCO1, COL1A1, LDLRAD3, SFT2D2, ALCAM, SERPINI1, TRIM61, SENP8, SNX33, FAM131A, SLC24A3, DHX38, TCN2, PBX2, UBXN10, SERF1A, ANTXR1, TRIP12, SLC41A2, SLC22A16, RNASET2, HOXC6, TMEM101, PRKACA, EXD1, FAM117B, RNF130, PACRG, TCP11L2, MEX3B, APPL1, SASH3, ADARB1, CSRNP2, RIPK4, COPB2, BTG2, NOX4, ARPC1A, CEBPD, ANKRD12, CLPB, FRMD8, ASPHD2, NAB1, DUSP10, PNPLA7, LYPD4, RABL3, CAMK2B, ARMCX3, TEX12, PKD2L1, CLDN11, GLIPR2, EHBP1, STX7, USP13, HSPA4L, SNAP29, HMGN3, CEP112, SESN1, CLSTN3, SLC8B1, VPS53, COL4A1, AIMP1, AKIRIN1, SHISA2, PRR19, SYCP2, TCF7L2, NRIP3, DPPA4, SH3BGRL2, P2RY1, HMOX2, YPEL3, TOMM34, DENND2B, MYRIP, JAG1, UPP1, ATP6V0A1, AIFM2, HSPBAP1, CHI3L1, AGAP3, SNX6, IGF1, PLAC8, EN1, PDGFRA, MLANA, SMOC1, TIMP3, COL22A1, SALL3, SLC25A31, REM2, RBMS3, ANXA2, NAB2, COL4A2, AGGF1, CD2, MYO9A, NCDN, SPARCL1, UCHL1, POLDIP3, ROBO1, MNS1, OS9, COG6, PRR15, MED14, TRIM21, C3, TAX1BP3, PPP2R1A, GUSB, CCNJL, TEF, TASP1, SLC30A3, GRB7, SOCS5, SNX13, TMX4, EEIG1, NRK, NUTM1, HSPA2, UNC13B, PPP6R1, DCAF12, DEPDC1B, RALGAPA1, SMARCD3, ANKRD46, RHOJ, FBXO36, RBKS, DNAAF10, TRIM68, MED12, VWA5A, ZCCHC14, SNX1, SMAP2, MGP, SLC38A9, VSTM2B, IL1R1, RAD17, DNAJC10, ANO1, SURF4, ELL3, TLK2, IFT172, PADI3, DPEP3, ZMYM3, DENND2A, RETREG1, ZRANB1, KDM3A, SDC4, GCSH, BRDT, LAT2, TMED9, PER2, SQSTM1, FAM3B, PLEKHB1, AP1B1, MSI2, KLC1, EFNA5, ARRB2, DDX41, HOXD9, ZFP37, RCAN3, CELF3, AFF1, TIAM1, CD81, BARX2, RBFOX2, CYP2S1, CSNK1G1, PALLD, MLC1, TOMM70, CBLN1, CCNO, KLF7, HSPA1B, PRKCD, HDAC5, NDRG2, SOX11, PDE1C, DOCK11, JOSD1, SLF2, DNMT3A, ADAP1, FBXL17, THBD, RSU1, ABCB5, HMOX1, ABCB6, PWWP3B, SOX9, GRIPAP1, GPC2, ARRDC3, EEF1A2, TEKT1, PFN2, CNTN6, SERPINE2, WDR47, MLF1, CDKN2A, TMEM9B, TTC3, TMPRSS13, WDR93, FXYD5, SLC15A2, LRRC27, SCML2, RHD, MACO1, CLN3, SIX1, GARNL3, SYCP1, FZD2, PALS1, POU6F1, NXF2, MARCHF1, CHD5, RHOQ, SLC35F5, SPINT1, NKX6-2, ATG2B, CCN1, BCL6B, CLGN, MAGEA2, NOL3, CNGB1, TSPAN8, STK40, E2F6, IGDCC4, RALGPS1, GRB10, LHFPL6, MYOCD, HOMER1, CASP9, BCORL1, ZSWIM6, BCKDHA, MID1IP1, COX8C, SORD, HACD2, RGMA, ACAN, TMEM117, COX7B2, OLFML2B, SSBP3, MXRA7, BTBD7, LONP2, STC1, RAB11FIP4, TCF7, RNF40, PIGF, HIP1, HSD3B1, PIK3R1, LLGL1, MPP3, AHI1, DESI2, NEDD9, CTHRC1, DAPK1, COQ10B, UPF2, TMEM128, VAT1L, CHMP1B, ZHX3, USP37, FRMD6, BACH2, ZRANB3, TDRKH, SCN11A, CHD7, ACTN2, LZTS2, NEIL2, SEC63, TNRC6B, GNB4, PDCD4, SUPT6H, CELA2A, SNAI3, RHBDL3, SPSB4, ACLY, TAF9B, TGIF1, ADAMTS4, SALL2, DMRTC2, SOSTDC1, XKRX, ADAMTS19, PIGX, KREMEN2, DDR1, GDPD1, SPOP, PAK4, RAP1B, TLE6, RAP2A, DRC4, CDH15, BNC1, SIPA1L2, HNRNPH2, ARFGAP3, FAM135A, RIN2, DHX35, ADAM23, GLTP, CAMTA2, CDKL2, DNMT3B, PDZK1, REEP5, KCNJ4, PLEKHM3, CADPS2, PCDH18, CGN, DAB2IP, PRKAG2, TRO, RASSF4, SLC12A6, FHOD3, SATB2, TAGLN2, GJA1, AFTPH, HSD17B7, NRXN2, GTF2F1, BGN, STRA8, VAMP4, LEPROT, TKTL1, SCN2B, USP28, NAE1, SELENON, ZYX, SOCS3, SOHLH1, PRKAR2A, CDC25B, LUM, HOXD10, CEPT1, SYN1, SLC8A1, S100A10, TAF7L, MARCHF8, PLA2G1B, ABCA1, TRAFD1, AUTS2, CCDC150, SERPINE1, NDRG4, IGF2, DGAT2, ATXN7L2, SERINC5, FZD6, TTC33, FOXQ1, PIWIL2, PHF7, SPA17, LCORL, LMBR1, CYP17A1, NAP1L3, ANGEL1, FOXG1, CALCOCO1, HOXD8, EMP3, IGFBP5, CADM1, PRMT2, MED24, REEP3, TSC22D3, SGSM3, ADAMTS9, FKBP6, EDNRA, APBA2, GPM6B, RSPO4, PNCK, FOSL2, ISL1, NME5, ODAD1, TCF25, C1QTNF12, DDAH1, HEATR1, STAT3, SATB1, ABCA3, FHL1, ZCWPW1, ELOVL4, CLXN, SERINC2, ZNF512B, BPTF, BEND7, ARL3, CLASP1, FBXO10, RBM4B, SELENOK, KDM2A, PRKAB2, JAM3, NSUN4, CAT, PEX26, RNF144A, KLC4, NDRG1, SP4, VAV2, TMEM86B, NEDD4L, PTPRA, GCNT1, KCNK3, GAA, GPX3, CTSF, PPIF, TMCO6, IGSF3, DDX24, GHR, PHF2, COL1A2, LRP1, FCHSD2, GNG2, SLC35F3, MYO6, MYT1, TXNRD3, LRP12, TAF1, PROS1, CXXC4, LOX, YTHDF1, SERTAD4, GNPTAB, SLC4A1AP, GLE1, ACP6, EGR1, BCAS1, MBL2, SLC26A5, TNRC6A, RELN, DBNDD2, BCAS3, USP9Y, IFNAR1, KRT17, MTR, HDAC7, PRPF40B, ZBTB43, NPPC, FOSB, INPP5K, TEX14, GORASP1, ZER1, COL5A1, ARHGEF18, DNAH5, LRIG2, OCRL, TIMP2, TRIO, DLX3, PIK3R3, CD47, EHMT2, PPIC, UBE2O, HACD3, AHNAK, EDC4, DAPK2, SMARCA1, TBC1D8, FARS2, PHF8, TULP4, ARL8A, RBM15, MOV10L1, BLMH, FAM168B, COG2, VPS26B, PGM2, TMEM130, CAPN5, SAG, TNNT1, ORMDL3, MAST4, GRHL2, SEMA4A, RBMY1A1, ANKRD17, CELF2, MLLT3, SOAT1, LCOR, AMIGO1, SLC4A1, AMMECR1L, SNX25, ENPEP, IGF1R, MYL10, CTDSP2, CLSTN1, IFI27, NOL4, PUS7L, RYR1, TSPAN33, GPRASP1, STAT5A, NELFCD, PIWIL1, PPP3CA, TEAD2, APBB1, CBX1, CHRD, AKAP13, HSPB8, ENO2, DUSP18, ALDH1A1, PIK3C3, ST3GAL4, BCAT1, TMEM18, SPECC1, HS3ST3A1, SIPA1L3, PGM2L1, DLK1, TEX15, BCL6, GRAMD4, PPP1R3C, SSH1, RAB3GAP2, G3BP2, EPS15, CEP170, SUSD4, PRR7, AP3M2, HDAC11, SLC25A14, PRAMEF12, CHD1L, TAF7, AXL, SHISA5, MAPRE3, GNS, CITED2, CPAP, GGA2, PRPF6, BICD2, GALNT16, ST18, HOMER2, MYOF, STK36, SCAMP5, DPP9, REPIN1, KCTD10, DLGAP3, PRPS1, TMCC1, IGSF11, AFG2A, LBH, MAN2A1, SH3GL2, SLC6A9, BNC2, PARP16, TNRC18, SULF1, NME8, AAK1, SLC12A2, ACOT9, NOTCH3, GNAZ, SFRP1, ANKRD50, MKNK1, FBXO41, PIGP, KDM1B, VANGL2, MYO1E, CCL4, SRSF9, PEG10, MFAP2, DYNC1H1, PRDM16, CSDE1, ARF3, EGR4, GAL, SUPT4H1, MBNL2, LCMT1, RUNDC3B, JUN, GATM, SEC16B, SPECC1L, PHLDB2, GPHA2, HSDL1, UBE2E2, COL3A1, FSD1, SLC12A5, ZEB1, MAEL, RHOBTB1, RRAD, USP20, NRBP2, LRIG3, RB1, IFT122, PRKAR1A, FAM13C, VAT1, MRO, DTX2, WIPI1, RSPRY1, HDAC6, DENND5A, COX7A2L, USP31, SULT4A1, MKNK2, VWF, MCAM, MICU1, PLIN3, CTNND2, VAMP3, IGFBP2, RAB31, ATP6V1C2, SNX12, CAMK2G, ACOX3, KLF4, STK31, PRKCB, PRDX5, ARMCX2, RRP12, ZNF106, LAMP2, LAMA1, MAGED2, TXNIP, FKBP11, BLCAP, COL4A5, RBM38, EMP1, TSHZ3, ABHD5, TMC7, SDK1, DUSP26, TENT4A, PI4KA, B2M, CCNG2, NANOS2, PTH1R, GNA13, TRIM32, ST3GAL5, THY1, DDX25, DDX4, ZSWIM3, BAIAP2L1, NUAK2, CAMK2N1, STEAP1, AKAP11, TRIM8, TPPP, SLK, TAOK1, RASL11B, STAG2, NRN1, PTPRD, SV2A, IL31RA, CISH, MSS51, DIABLO, COL9A3, GPX8, GLCE, RAB33B, CEP120, MED13L, KRT12, ZSWIM5, CCNI, AK3, DNMT3L, UBAP1, TDRD7, EIF5A2, LRRN1, NFIA, PIWIL4, OSBPL2, DHRS1

Column: ncomms11903-s6.xlsx-Figure_S4-Unnamed_9
Caption: Supplementary Data 1List of all genesets used in this study to perform computational analyses
Genes (437): SNX24, CUBN, IRF2, TDRKH, OSR2, EGR3, GCNT3, AMOT, SLC2A2, SEMA3F, HOPX, MYBPC1, DSP, PLEKHA6, LHX1, CCBE1, CLIC5, MPZL2, DKK4, IER5, GRK3, SPANXN4, BMP2, BMPER, GSC, GATA4, RNF17, PATJ, CLTRN, KDELR3, TEX101, TEX9, GEM, HOXD10, RBM44, CTSC, FGF10, PRSS35, LRRC8E, PPARGC1A, NPL, GSTA3, MTTP, DKK1, TBX5, ABHD3, POGK, MYO5B, CCDC159, TNFRSF11A, HOXC8, NPTX2, LETMD1, ARX, ANKRD33B, HKDC1, FGF9, PLA2G12B, AGBL3, ALOX12B, SATB2, CXCL11, CYP11A1, GTF2A1L, KRT8, RAB20, PIK3CD, TCF23, PGLYRP1, EPAS1, ALX1, OAZ3, LHFPL2, ITGB1, ETS1, IRS4, GSN, PLCXD3, HOXC5, TMEM45B, CFAP43, FLRT3, MOB3B, RUNX1, STYK1, TDRD1, CHST11, GRAMD1C, PDX1, STK31, CCDC158, ROBO3, ANGPT4, ARHGAP6, LHX2, MRAS, MAL, HMGN3, SEPTIN12, SGPP2, CAMK2A, PCP4, S100G, HOXA4, CTTNBP2, CASP8, TBX18, HOXC4, TFPI, FOXC2, LPAR3, HOXD13, SLC16A7, FOXA2, DRAM1, SNAP91, CAMK2D, OBI1, RAG2, SLC39A8, RERG, BHMT2, LAMA1, AMN, TBX15, EBF3, VAX2, SLC38A5, DLX1, HPSE, HOXD1, SFMBT2, PAX3, DNAI3, ACKR3, ARHGAP18, CYP24A1, OTX1, PEG10, TECPR1, TTR, SMR3A, CLNK, NOL3, NTF3, CXCL14, ACAA2, KLB, HOXA11, BARHL2, TSPAN1, AKAP5, ST8SIA4, COL4A2, DDAH1, GRM5, DMRT2, TMEM108, RSAD1, RAB6B, CBX4, RAB27A, HSD17B2, NFIA, ST3GAL1, GALNTL5, FOXD2, NRK, TOGARAM1, DKKL1, HRH1, AQP8, ERP27, HMX2, EVA1A, SOX7, GNAL, RUNX3, ST6GALNAC3, TEX12, CD55, ADAMTS6, NOSTRIN, SLC6A1, VWA2, UBE2L6, EOMES, NEDD9, OIT3, SPIC, MSX2, BMI1, MBOAT1, MEIS2, MEX3B, EN1, HOXD8, MYZAP, SGPP1, PIWIL2, NRG1, NMNAT3, TSC22D2, NRN1, RAPGEF3, CITED1, PDGFRA, MNX1, STRIP2, HOXA10, ST3GAL6, ANXA4, CRISP2, DNAJA4, MBD2, KLF5, ISL1, FGF5, TRA, HNF4A, SLC25A24, DPP4, BMP4, IL33, ZFAND3, CER1, GNG12, CLIC3, MAEL, FOXQ1, RASEF, GOLT1A, LIPG, FADS6, SOX17, RAB8A, TEX15, OTULINL, GLIPR1, DAB2, MTHFD2L, ACP3, ILDR2, GPX2, SCUBE2, TBP, PTBP1, TFAP2A, IL1RAP, CCDC122, STING1, FRK, P4HA3, SLC25A31, MYO6, CD36, NPNT, DMRTA2, PGA5, BNIP2, SLCO3A1, SLCO2A1, TEX11, CPM, SYNPR, PRDM16, NHSL2, SLC36A4, POU3F3, APOBEC2, TPCN1, CCDC18, GPCPD1, PAX9, ZIC1, TBC1D24, PSMD9, MAF, RBM47, GRIK3, GATA3, CTSH, MTMR11, HS3ST1, CCDC68, CMKLR2, HOXA2, BRDT, CMPK2, TNS4, RIPPLY3, RGS20, FHDC1, TRIM44, MGAT5, APOC2, PROKR1, CLIC6, SLC7A2, HOXD11, ESD, PITX1, PTGS1, GPA33, FOXD1, IL13RA1, KCNJ2, PODXL, NR2F1, LIMCH1, HOXB13, NFATC1, CD38, EN2, PTH1R, EML1, B3GNT3, PARM1, TBX20, TSPAN8, SLC4A5, GATA6, NR2F2, TBX1, TGFBR1, CCL2, AFP, ANG, LGMN, HOXA9, CYBRD1, TBX3, TESC, ASAH2, SPP2, LY6S, HOXD4, DAAM2, TMEM116, SRSF12, JAKMIP1, TFEC, HOXD9, HDC, BOLL, KRT222, EXOC3L4, CCDC28B, SMARCA2, KLK1, VNN1, LGALS2, HOXA5, ETV4, UBASH3B, BMP6, PDSS2, LIN28B, DCDC2, COBLL1, ASPA, LY6K, PIP5K1B, TAC1, TMEM33, AFAP1L2, TNIK, NR4A2, STXBP5L, MORC4, SLC35D3, CYP26A1, APOB, HOXA1, ZXDA, MEI1, TAL1, ABCC8, BMAL2, LY6H, FOXG1, SLC13A5, BTC, HNF1B, GFRA2, VDAC1, ADGRG6, ZBTB16, LGR6, DMRT3, HOXC10, SERPINB5, SYCP2, SUSD1, SLC40A1, HOXA3, APOA1, DLX2, KCNQ5, GATM, AHNAK, CRIM1, ADRB1, SGIP1, TMLHE, CDKN2A, DAB1, MOV10L1, SLITRK3, TCF7L2, ATP8B1, COL4A1, RHOBTB1, NFKBIE, NR6A1, CWH43, SERPINH1, SLC44A3, CD200, RANBP3L, HMGA2, ACER1, HPCAL4, RAB17, ZC3H12A, SRGN, GGT1, NTRK3, HTRA1, FLRT1, PHLDA1, ENPEP, IL36R, MEIS1, TAF7L, TCHH, UNC13B

Column: ncomms11903-s6.xlsx-Figure_S4-Unnamed_10
Caption: Supplementary Data 1List of all genesets used in this study to perform computational analyses
Genes (727): LHX9, NOSTRIN, ENDOD1, MYO6, CDKN2B, NFIX, SEMA7A, F3, FOXA2, IRS4, PARM1, FAM114A1, CHRNA5, GEM, BMP6, GPX2, PRSS2, RFTN1, AKAP5, PIP5K1B, TMOD3, DSC3, NOL4, WNT5A, KRT8, TINAGL1, CITED1, VAX2, PKDCC, KCNQ5, RUNX3, NHSL2, TMEM130, CAP2, TNS1, PTPRD, MSRB3, GNG12, PRSS35, PRRX1, HKDC1, SPIC, CLDN6, FMN1, CAPN6, FARP2, PRKG2, SPACA6, ANXA3, MTMR11, PKIA, SLC7A2, TCF7L2, TAC1, SYNPR, VGF, SLC6A1, SATB2, B4GALNT2, RBM24, CCL2, FOXG1, HOXC13, ANKRD44, ATP8B1, ALX1, MBP, AGBL3, CTDSPL, AFP, ADGRG6, TTR, TCHH, CLDN23, LAMA1, PLAC1, CDCP1, IGF1, IL10RB, GGT1, TGFBI, TRIM44, SLCO2A1, PLAUR, SLC38A5, FLRT2, HMGN3, ABLIM1, ST8SIA1, SH3TC1, CD40, HMGA2, DMRTA2, ARHGAP18, DUSP8, RNF182, PODXL, TCF21, BMPER, STRIP2, CAMK2D, BCL2L14, B3GNT3, MFSD6, NFKBIE, TACSTD2, L3MBTL3, TBX3, SHOX2, MORC4, KNDC1, ADAMTS9, USP18, SLC44A3, ONECUT2, PDE10A, FRZB, RGN, PPP1R42, ANXA5, TNIK, LGALS12, LRRC8E, LETMD1, DMKN, FOXD2, DLX2, TMEM45B, TNNT3, SYCP2, TMCC3, EPHA1, GLRB, CLDN3, MAP6, VCAM1, ADAM8, S100A3, NRG2, TMLHE, CD44, IRF4, CCDC158, PROKR1, MOGAT2, LY6H, ACER1, RSPO4, RAB6B, AMN, PCDH1, MICAL3, CRYM, PRKD1, FLT1, DRAM1, TDRD5, PHLDA1, ZDHHC2, FXYD3, IGFBP5, ARG2, FOXQ1, CDKN2A, PTGER4, ITIH5, CCL17, CLTRN, LATS2, SLC2A2, SGPP2, CLIC6, FHDC1, ACP3, PCDHB10, GPR85, FLRT1, SNX24, LTBR, COL4A5, PPARG, TFPI, RBM11, LRRC8C, PATJ, HSD17B2, BTN1A1, MPZL2, FOXC2, JAZF1, WNT11, CHST1, LEPR, ATP6V1C2, HOXA4, GLIS3, IL13RA1, TENT5C, NTS, IER5, PMP22, ANKRD33B, HPCAL4, FGA, F5, TDRD7, CXCL1, IL36R, TESC, NR2F2, DAP, ST3GAL6, ANKRD1, SOX7, HRH1, PLSCR2, MYL3, GRIK3, LGALS2, EMP1, FGB, TSC22D2, BMP4, PYGL, ADGRG2, PDGFRA, PAQR5, ISL1, TBP, FHL2, MAF, GATA2, HNF4A, MEIS2, MOB3B, SHE, CCN4, TMF1, ABHD3, ZBTB46, MYO5B, HOXC4, ADAMTS3, MPZL3, CMPK2, ENPP1, SYT7, IGF2, HAND2, PTPRB, CALB1, KLK1, RNF128, LHX2, GALNT12, WIF1, HAMP, SFMBT2, PTK6, PGA5, POU3F3, PDE8A, HOXC5, PWWP3B, SLC25A24, ATP11A, SLC16A9, DAB2, HPN, LY6S, SOX9, BARHL2, ENPEP, EGR3, HMX1, TEAD4, TNNT2, FILIP1L, HOXC8, OIT3, ALDH1A3, TSPAN12, COBLL1, HOXB6, NPNT, SERPINH1, FRMD4B, SLCO3A1, ST8SIA6, CLIC5, ATF3, FOXD1, FGG, LMX1B, RSPO3, C1S, CHSY3, CBX4, LAD1, KCNA1, RBM47, FRK, SP8, SEMA4F, DKK1, EVA1A, PLEKHG3, SEMA3F, TEX101, SLC35D3, ARSB, FLRT3, SLC40A1, HOXD10, CCNA1, CHST15, LYPD6, NRG1, ISG20, NPL, ALOX12B, LHX1, SFT2D2, CREB3L2, HDC, GATM, BMP2, MANEAL, ADRB1, GPRC5A, FAM135A, COL4A1, MEIS1, STRADB, GCNT1, SGMS2, APOB, TBX15, CCBE1, PRR15, HTRA1, CHST11, SLC1A1, P4HA3, TNFAIP6, HIPK2, SPP2, SH3KBP1, LAMB1, VOPP1, PCP4, RGS5, PCSK5, FAM110C, CPM, PTGS1, PHLDB2, DSG2, KCNJ6, TMEM108, TBX18, DSP, SRGN, ALCAM, OSR2, TTLL7, STYK1, IRF2, HOXD1, PDZRN3, ADAMTS20, CLEC1A, AGBL4, RAPGEF3, BMP1, GATA3, HOXD11, PLBD1, MYZAP, ETS1, UBASH3B, NELL1, TPM2, ZFAND4, FAM81A, RAB27B, CADM4, PLCXD3, PARP3, ASAH2, PITX1, TGFB2, CDC42EP1, TSPAN2, TNFRSF11B, NEDD9, IKBKE, PHACTR2, MYRIP, STING1, RUNX1, LGMN, S100A1, CDK14, HOXA3, GSTK1, PTPN13, SSPN, SIX2, KLB, HOXA10, SEL1L3, ACKR3, TGFBR3, ADAM7, AQP1, VAV3, COL25A1, VNN1, UBE2H, CCND2, LIMCH1, DMRT3, BMAL2, AHNAK, CD200, SLC13A5, MET, FIGN, CTSC, EGR2, LAMA4, PAX3, TNS4, KRT19, HOXD13, GFRA2, TMEM163, FGF10, SLC39A8, OAF, CD55, EMP2, TMEM116, APH1B, SCUBE2, THBS2, LRP8, SERPINB5, APOA1, KRT7, TNFAIP2, EYA4, NRN1, CDC50B, HOXD8, PAPSS2, CREB5, PTPN20, CCDC68, ADGRG1, OSBPL5, ID3, NPPB, FGF2, ZC3HAV1, MLKL, CLU, RIN1, PRKAR1B, TNFAIP8, RGS17, SERPINB8, PARVA, EOMES, MTTP, ANTXR2, TSPAN8, TIMP3, BHMT, NRIP3, HIVEP1, AQP8, SGPP1, RGS20, TPH1, SMR3A, S100G, CXCL14, KCNG1, EBF3, OTX1, SYNPO, FAM131B, ZBTB16, BACE2, PTH1R, COL11A1, ST3GAL1, MYOF, GJA3, DMRT2, BMI1, TANC2, PLA2G7, NOL3, HOXA9, PRICKLE2, CNKSR2, B4GALT4, PROK2, NR4A2, PCGF5, LAMC2, PAX9, MAMDC2, CXCL10, HCRTR1, BMP7, LHFPL6, CCN1, CAV2, EIF4E3, TIMP2, FGF7, MAL2, GSN, MAMSTR, CNTN3, LIPG, SLC41A3, UPK1B, SEPTIN4, APOBEC2, GFPT1, VAMP8, LHFPL2, SAMD4A, PDX1, BCAN, PLAT, NFE2L3, TEX15, ANXA4, NT5E, CRYAB, DGKK, MBOAT1, PARP8, MEX3B, CUBN, ALDH1A1, PRDM16, ELK3, THSD4, HOXA11, MNX1, RIPPLY3, HOPX, PPP2R2B, LCP1, BHMT2, PTGER2, GOLT1A, ZCCHC13, HOXD4, CAMK2A, TTC28, RBP1, CRIM1, GHR, SCNN1A, POGK, TBX20, RANBP3L, NFATC1, ITGA7, RUNX2, LPAR3, NOX4, MKLN1, GLIPR1, HOXA2, CCK, BICC1, RDH10, IGSF11, CYBRD1, TSLP, SLC30A4, C1QB, EFEMP1, REEP1, RAB11FIP5, ADAMTS6, NTRK3, BCL6, IGFBP4, RGS2, WRNIP1, PTBP3, MEGF9, RASSF8, RHOBTB1, CHST8, LMNA, HPSE, TBX1, KALRN, FOSL2, AMOT, IL33, NIPAL1, TFEC, EXOC3L4, HAND1, CD82, WLS, CD28, PROCR, SOX17, RBP4, SNCA, GPRC5C, IRF8, FHL1, ADAM10, IQUB, PAG1, TMPRSS2, BMP8B, GABRA4, NR2F1, HS3ST1, TAL1, NTF3, MAL, BARX1, DDAH1, ARHGAP6, SLC7A8, SMARCA2, ALX3, KRT18, RAB20, SLC36A4, ATRNL1, HOXD9, MSX2, NFIA, GALNTL5, PDGFRB, GRAMD1C, TLCD4, ATP12A, DSC2, FAM149A, DNAJA4, TFR2, TSHZ1, CBLN1, EGFLAM, PLAGL1, ADGRA2, TUFT1, NXPE4, TFPI2, CYP26A1, HOXC10, PIK3AP1, DPP4, TPCN1, HMX2, CLIC3, DBNDD2, EPAS1, TC2N, JAKMIP1, TGFA, VIPR1, RFLNB, PEG3, SGCB, EEIG2, OSMR, OPHN1, ZIC1, PYY, NRP1, RASSF4, RERG, FBN1, GTF2A1L, EML1, TMED5, DAB1, NMNAT3, SH3BP5, GATA4, LGI2, RNASEL, PLA2G12B, CSF1R, LRRK1, HOXA1, FADS6, KRTDAP, NRK, GATA6, CTSH, TCAF1, RNF180, FOXC1, AFF2, CHN2, AFAP1L2, PGLYRP1, APOC2, HOXA5, GALNT3, COL4A2, DKKL1, KLHDC8A, MCC, FAM184B, RGS16, CXCL11
